Paper: PMC6135354
Gene lists read by software from the paper's tables and supplementary files (Rummagene). Names were converted to human gene symbols, whatever the organism studied; row order is not kept.

Column: pone.0199649.s002.xlsx-S2_Table-Unnamed_2
Caption: study, as well as the information on the identified peptides, is shown in the **S2 Table**  Full list of the 200 proteins analysed in this study.(XLSX)  Click here for additional data file
Genes (178): AASS ABHD14B ACAA1 ACAA2 ACADM ACADS ACADSB ACAT1 ACO1 ACO2 ACOX1 ACSL1 ACSM4 ACTN4 ACY1 ADH1C ADH4 ADH5 AGMAT AGXT2 AHCY AKR7A2 ALB ALDH1L1 ALDH4A1 ALDH5A1 ALDH6A1 ALDH7A1 ALDH8A1 ALDOB AOX1 APOA1 ARF3 ARG1 ASL ASS1 ATOX1 ATP5F1A ATP5F1B C3 C3orf70 CA2 CA3 CALM3 CALR CAP1 CAT CES1 CES3 CLTC COMT CPS1 CRYZ CTH CYP27A1 CYP2A6 CYP2E1 DBI DECR1 DHDH DMGDH DPYS ECHDC1 ECHS1 EEF1A1 EEF2 EHHADH ENO1 EPHX1 EPHX2 ESD ETFA FABP1 FAH FASN FBP1 FH FMO1 FTCD GAMT GAPDH GATM GC GDI2 GLUD1 GOT1 GOT2 GPD1 GPI GSTM3 GSTO1 GSTZ1 H2BC3 HACL2 HADH HADHA HAO1 HBB HIBADH HINT1 HNRNPK HPD HSD11B1 HSD17B10 HSD17B13 HSD17B14 HSP90AA1 HSP90B1 HSPA5 HSPB1 HSPE1 HYI IDH1 INMT IVD KHK KRT1 KRT10 KRT18 KRT8 KRT9 LAP3 MAOB MDH1 MDH2 MTARC2 MTHFD1 MTTP MVK MYH9 OTC PAH PARK7 PC PCCB PCK2 PEBP1 PGAM1 PGK1 PGM1 PKLR PRDX3 PRDX5 PRSS1 PTGR1 PTGR2 QDPR QPRT RGN RIDA SARDH SCN2A SDSL SEC14L3 SELENBP1 SLC27A5 SOD1 SORD SPR SPTAN1 SUCLG2 SULT1A3 SULT2A1 TALDO1 TF TKFC TPI1 TST TUBA1B TUBB UBA1 UGDH UGT1A6 UPB1 UROC1 VCP YWHAG YWHAZ

Column: pone.0199649.s003.docx-0-Differentially_abundant_protein1
Caption: **S3 Table**  Links between differentially expressed proteins identified in the comparison between breeds and QTLs mapped in the corresponding gene regions (± 50 kbp).(DOCX)  Click here for additional data file
Genes (12): ACAT1 CES3 CPS1 ECHDC1 FAH FASN GSTA1 HSD17B14 KHK PRDX5 SPR UROC1
